Paper: PMC13807878
Gene lists read by software from the paper's tables and supplementary files (Rummagene). Names were converted to human gene symbols, whatever the organism studied; row order is not kept.

Column: v1.xml-Table_2-Code; v1.xml-Table_9-Formulation
Genes (6): ATP5PF F2 F3 F5 F7 F8

Column: v1.xml-Table_3-Code
Genes (10): ATP5PF F10 F11 F12 F2 F3 F5 F7 F8 F9

Column: v1.xml-Table_5-Code
Genes (5): ATP5PF F2 F3 F5 F7
